Paper: PMC4445818 (part 1 of 3)
Source: Rummagene, which extracts columns of genes from supplementary tables. Genes are given as human symbols even where the study used another organism, and not in the table's order.

Column: 13062_2015_58_MOESM2_ESM.xlsx-AML_Adjacency_Tables-Gene_symmbol_for_Protein_A
Genes (54): AKT1, AKT2, AKT3, ARAF, BAD, BRAF, CCNA1, CCND1, CEBPA, CHUK, EIF4EBP1, FLT3, GRB2, HRAS, IKBKB, IKBKG, JUP, KIT, KRAS, LEF1, MAP2K1, MAP2K2, MAPK1, MAPK3, MYC, NFKB1, NRAS, PIK3CA, PIK3CB, PIK3CD, PIK3CG, PIK3R1, PIK3R2, PIK3R3, PIK3R5, PIM1, PIM2, PML, PPARD, RAF1, RARA, RELA, RPS6KB1, RUNX1, RUNX1T1, SOS1, SOS2, SPI1, STAT3, STAT5A, STAT5B, TCF7L1, TCF7L2, ZBTB16

Column: 13062_2015_58_MOESM2_ESM.xlsx-AML_Adjacency_Tables-Gene_symmbol_for_Protein_A_1
Genes (802): ABI1, ABI3, ABL1, ACTA1, ACTB, ACTL6A, ADAM12, ADAM15, ADAM17, ADAP1, ADRB2, AFDN, AGAP2, AGTR1, AHR, AKAP8, AKAP8L, AKT1, AKT2, AKTIP, ALOX5, ALX4, ALYREF, ANAPC5, ANKRD2, ANXA2, APBA2, APC, APPL1, AR, ARAF, ARHGAP1, ARHGAP29, ARHGAP32, ARHGDIA, ARHGEF1, ARHGEF2, ARNT, ASCC2, ASS1, ATF1, ATF2, ATG16L1, ATM, ATP1A1, ATR, AXL, BAD, BAG1, BARD1, BCAR1, BCL10, BCL2, BCL2A1, BCL2L1, BCL2L2, BCL3, BCL6, BCR, BIRC2, BLNK, BMI1, BMX, BRAF, BRCA1, BRCA2, BRME1, BTRC, C1QBP, CARD8, CASP8, CASP9, CBFA2T2, CBFA2T3, CBFB, CBL, CBLB, CBX1, CBX3, CCAR2, CCDC85B, CCND3, CCNDBP1, CCNT1, CCR5, CCT3, CD22, CD247, CD28, CD3E, CD63, CD7, CD81, CD9, CDC25A, CDC37, CDC6, CDH1, CDH2, CDH3, CDH5, CDK2, CDK4, CDK6, CDK9, CDKN1A, CDKN1B, CDKN1C, CDKN2A, CEBPB, CEBPD, CFLAR, CHFR, CHN2, CIDEA, CLTC, CLYBL, CNKSR1, CNKSR2, CNTN2, COPB2, COPS3, COQ6, CREBBP, CREM, CRK, CRKL, CSF1, CSF1R, CSF2RA, CSF3R, CSNK2A1, CSNK2A2, CSNK2B, CTNNA1, CTNNB1, CTNNBIP1, CUTC, DAG1, DAXX, DCC, DCTN1, DDX24, DGKZ, DHX9, DLST, DNAAF5, DNM1, DNMT3A, DOCK1, DOK1, DPM1, DRAP1, DRD3, DRD4, DSC2, DSC3, DSG1, DSG2, DSG3, DSP, DTX1, DUSP1, DUSP16, DUSP22, DUSP3, DUSP4, DUSP5, DUSP6, DYRK1B, E2F1, EEF2K, EFEMP1, EFTUD2, EGF, EGFR, EGR1, EIF2AK2, EIF2S2, EIF3B, EIF4E, ELF1, ELF2, ELF3, ELF4, ELK1, ELP1, ELP2, ENOX1, EP300, EP400, EPB42, EPHA2, EPHA5, EPHA8, EPHB1, EPOR, EPPK1, EPS15, EPS8, EPS8L1, EPS8L2, ERAS, ERBB2, ERBB3, ERBB4, ERBIN, ESR1, ESR2, ETHE1, ETS1, ETS2, ETV1, ETV6, EWSR1, EXOC4, EZR, FANCA, FANCI, FASLG, FBXW7, FCGR2A, FCHO1, FES, FGFR2, FGFR3, FHL2, FLT4, FOS, FRS2, FUS, FYN, GAB1, GAB2, GAB3, GADD45A, GADD45G, GATA1, GATA2, GATA4, GCN1, GCSH, GEMIN4, GFI1, GHR, GMFB, GNAQ, GNG4, GPS2, GPSM2, GRAP, GRAP2, GRB10, GRB2, GRB7, GSK3B, GSN, GSTM4, GTF2B, GTF2F1, GTF2I, GTF3C3, H1-1, H2BC1, HBEGF, HCST, HDAC1, HDAC2, HDAC3, HDAC4, HDAC5, HDAC6, HDAC7, HDAC8, HEATR1, HERC5, HEXIM1, HHEX, HIF1A, HMGA2, HMGB1, HNF1A, HNRNPC, HNRNPH3, HRAS, HSP90AA1, HSP90AB1, HSPA1A, HSPB1, HTT, IER3, IFNAR1, IGF1R, IKBKB, IKBKG, IKZF3, IL1R1, IL1RAP, IL2RB, IL6R, IL6ST, ILK, IMPDH2, INCA1, ING4, INPP5D, INSR, IQGAP1, IQGAP2, IRAK1, IRF2, IRF4, IRS1, IRS2, IRS4, IRX4, ITGA2B, ITGB3BP, ITK, ITSN1, JAK1, JAK2, JAK3, JUN, KAT2A, KAT2B, KAT5, KAT6B, KDR, KHDRBS1, KIT, KITLG, KLF5, KLHDC9, KLHL12, KPNA1, KPNA2, KPNA3, KPNB1, KRAS, KRT10, KRT17, KRT18, KRT7, KRT8, KRTAP4-12, KSR2, LAMTOR3, LAMTOR5, LAT, LAT2, LAX1, LCK, LCP2, LDOC1, LEP, LGALS1, LGALS9, LMTK3, LRPAP1, LSM2, LY6G6F, LYAR, LYL1, LYN, MAGEA11, MAGEA12, MAP2, MAP2K3, MAP2K4, MAP3K1, MAP3K11, MAP3K13, MAP3K14, MAP3K3, MAP3K4, MAP3K5, MAP3K7, MAP3K8, MAP4K1, MAPK1, MAPK11, MAPK14, MAPK3, MAPK7, MAPK8, MAPK8IP1, MAPK8IP3, MAPKAP1, MAPKAPK2, MATK, MAX, MCC, MCL1, MCM7, MCUB, MDM2, MECP2, MECR, MED12, MED14, MED28, MEN1, MET, MITF, MKLN1, MKNK1, MKNK2, MLH1, MPDZ, MRAS, MSH2, MSH6, MST1R, MSX2, MTCP1, MTPN, MUC1, MYB, MYBBP1A, MYBL2, MYC, MYCBP, MYCBP2, MYO1B, MYOD1, NCF1, NCK1, NCK2, NCKIPSD, NCOA1, NCOA2, NCOA3, NCOA6, NCOR1, NCOR2, NDUFA13, NDUFB8, NECAB2, NEK2, NELFCD, NEU3, NEUROD1, NF1, NFATC1, NFKB1, NFKB2, NFKBIA, NFKBIB, NFKBIE, NFKBIZ, NFYB, NFYC, NHERF1, NHERF2, NKRF, NKX2-1, NLK, NLRP4, NMI, NONO, NOTCH1, NPAS2, NPDC1, NR0B2, NR2E3, NR3C1, NR4A1, NR4A2, NRBF2, NRIP1, NTAQ1, NTRK1, NUMA1, NUP205, NUP93, OCRL, OIP5, OTUD4, PAFAH1B3, PAG1, PAK1, PARP1, PAX5, PBK, PCNA, PDE6D, PDE6G, PDGFRB, PDIA3, PDPK1, PDS5A, PEA15, PEBP1, PEBP4, PECAM1, PFDN5, PGAM5, PGR, PHB1, PHB2, PHKA2, PIAS2, PIAS3, PIAS4, PIK3C2B, PIK3CG, PIK3R1, PIK3R2, PIK3R3, PKN2, PKP2, PKP3, PLCE1, PLCG1, PLEC, PLSCR1, PLXNA1, PLXNB1, PMAIP1, POLDIP3, POLE, POLR2A, POU2F1, PPARA, PPM1B, PPP1R13L, PPP2CA, PPP2CB, PPP2R2A, PPP4C, PRDX3, PRKACA, PRKAR1A, PRKAR2A, PRKCE, PRKCI, PRKCQ, PRKCZ, PRKDC, PRKG1, PRKN, PROCA1, PRPF6, PRPF8, PRRC2A, PRTFDC1, PSEN1, PSMD11, PSMD2, PTK2, PTK2B, PTPN1, PTPN11, PTPN12, PTPN14, PTPN2, PTPN22, PTPN5, PTPN6, PTPN7, PTPRA, PTPRE, PTPRF, PTPRK, PTPRO, PTPRR, PXN, QTRT1, RAB27A, RAB8B, RABGGTB, RAC1, RACGAP1, RACK1, RAF1, RALGDS, RALGPS1, RAP1A, RAP1GAP, RAP1GDS1, RAPGEF1, RARA, RASA1, RASD2, RASGRF1, RASGRP3, RASIP1, RASSF1, RASSF2, RASSF5, RB1, RBL1, RBL2, RBM4, RBX1, REL, RELA, RELB, REPS2, RET, RFC1, RFLNB, RGL2, RGL4, RHEB, RIBC2, RICTOR, RIN1, RIPK1, RIPK2, RIT2, RNF25, RPA2, RPL11, RPS6KA1, RPS6KA2, RPS6KA3, RPS6KA4, RPS6KA5, RPS6KB1, RRAS, RRAS2, RSF1, RUNX1, RUNX2, RUVBL1, RUVBL2, RXRA, RXRB, RXRG, S100A10, SAP130, SELL, SFN, SH2B1, SH2B3, SH3BP2, SH3KBP1, SH3RF1, SHB, SHC1, SHKBP1, SHMT1, SHOC2, SIN3A, SIN3B, SKAP1, SKI, SMAD1, SMAD2, SMAD3, SMAD4, SMAD7, SMARCA4, SMARCB1, SNCA, SNCG, SND1, SNRNP200, SNRPE, SNTA1, SNX6, SOCS1, SORBS3, SOS2, SP1, SPAG9, SPEN, SPI1, SPIB, SPOP, SPRY2, SPRY4, SRC, SREBF2, SRF, STAT1, STAT3, STAT5A, STAT6, STUB1, SUMO1, SUPT3H, SUV39H1, SYK, SYN1, SYNCRIP, SYP, TAB2, TADA2A, TADA3, TAF1, TAF10, TAF11, TAF12, TAF4B, TAF5, TAF5L, TAF6, TAF6L, TAF9, TAF9B, TANK, TBK1, TBP, TCF7L2, TCL1A, TCL1B, TDG, TEC, TERF1, TERT, TFAP2A, TFAP2B, TGFB1I1, TGFBR1, TH, THEM4, THNSL2, THRA, THRAP3, THRB, TIAM1, TIMM44, TLE1, TLE5, TLN1, TNFAIP3, TNFRSF1A, TNIP1, TNIP2, TNIP3, TNK2, TOB1, TOLLIP, TOM1L1, TOPBP1, TP53, TP53BP1, TP73, TPR, TRAF2, TRAF3IP2, TRAF4, TRAF6, TRIB3, TRIM24, TRIM27, TRIM69, TRIP10, TRIP4, TRPC4AP, TRRAP, TSC1, TSC2, TSC22D3, TSHR, TTC1, TUBA1B, TWIST1, TXN, TXNIP, TYRO3, UBAC1, UBB, UBC, UBE2I, UBR5, UBTF, UNC5CL, USP6NL, USP8, VAV1, VAV2, VAV3, VDAC1, VDR, VPS18, VTA1, WAS, WASL, WBP11, WDR33, XIAP, XRCC6, YAP1, YES1, YJU2B, YWHAB, YWHAE, YWHAG, YWHAH, YWHAQ, YWHAZ, YY1, ZBTB16, ZBTB17, ZBTB32, ZFAND5, ZFYVE9, ZNF24

Column: 13062_2015_58_MOESM2_ESM.xlsx-Bladder_Adjacency_Tables-Gene_symmbol_for_Protein_A; 13062_2015_58_MOESM2_ESM.xlsx-CML_Adjacency_Ca-Gene_symmbol_for_Protein_A
Genes (40): ARAF, BRAF, CCND1, CDH1, CDK4, CDKN1A, CDKN2A, CXCL8, DAPK1, DAPK3, E2F1, E2F2, E2F3, EGF, EGFR, ERBB2, FGFR3, HRAS, KRAS, MAP2K1, MAP2K2, MAPK1, MAPK3, MDM2, MMP1, MMP2, MMP9, MYC, NRAS, PGF, RAF1, RASSF1, RB1, RPS6KA5, THBS1, TP53, VEGFA, VEGFB, VEGFC, VEGFD

Column: 13062_2015_58_MOESM2_ESM.xlsx-Bladder_Adjacency_Tables-Gene_symmbol_for_Protein_A_1; 13062_2015_58_MOESM2_ESM.xlsx-CML_Adjacency_Ca-Gene_symmbol_for_Protein_A_1
Genes (739): AATF, ABL1, ACTB, ACTG1, ACTL6A, ACTN1, ACTR3B, ADAM17, ADAMTS1, AFDN, AHR, AJAP1, AKAP8, AKT1, ANAPC1, ANAPC11, ANAPC4, ANAPC7, ANKRD2, ANTKMT, ANXA3, APC2, APEX1, APTX, AR, ARAF, ARAP1, AREG, ARF4, ARHGEF1, ARHGEF2, ARID3A, ARID3B, ARID4A, ARIH2, ARL3, ARRB2, ASS1, ATF2, ATF3, ATM, ATP1A1, ATP5F1C, ATR, AURKA, BABAM2, BAD, BAG1, BAG6, BAK1, BARD1, BCAN, BCAR1, BCCIP, BCL2, BCL2L1, BCR, BIRC5, BLM, BOC, BORA, BRCA1, BRCA2, BRCC3, BRD2, BRF1, BSG, BTBD2, C1QBP, C6orf47, CA9, CABLES1, CABLES2, CAMLG, CAPNS1, CARM1, CASP1, CASP9, CAV1, CAV3, CBL, CBLB, CBLC, CBLL1, CBX1, CBX4, CBX5, CCAR2, CCDC106, CCDC17, CCDC85B, CCL18, CCL5, CCL7, CCN2, CCNA1, CCNA2, CCNB1, CCND2, CCND3, CCNDBP1, CCNE1, CCNG1, CCNH, CCNT1, CCNT2, CCT3, CCT5, CD44, CD82, CDC14A, CDC14B, CDC16, CDC23, CDC25A, CDC26, CDC27, CDC37, CDC42, CDC6, CDH3, CDK2, CDK4, CDK6, CDK7, CDK9, CDKN1A, CDKN1B, CDKN1C, CDKN2A, CDKN2B, CDKN2C, CDKN2D, CDON, CEBPA, CEBPB, CEBPZ, CEP126, CFLAR, CHD3, CHEK1, CHGB, CIZ1, CNKSR1, CNKSR2, CNOT7, COL1A1, COL2A1, COL3A1, COL5A1, COL7A1, COPS3, COPS5, COX17, CREB1, CREBBP, CREG1, CRK, CSE1L, CSK, CSNK2B, CTBP1, CTBP2, CTNNA1, CTNNB1, CTNND1, CTSK, CUL1, CUX1, CXCL5, CXCL6, CXCR2, DAXX, DBNL, DCC, DCN, DDX24, DGKZ, DHFR, DLG4, DNMT1, DNMT3A, DOK2, DUSP1, DUSP16, DUSP22, DUSP3, DUSP4, DUSP5, DUSP6, DVL2, DYRK1B, E2F1, E2F4, E4F1, EEF2, EFEMP1, EFEMP2, EFTUD2, EGF, EGFR, EGR1, EID1, EIF2AK2, EIF2S2, ELK1, ELL, ENC1, EP300, EP400, EPB42, EPHA3, EPS15, ERAS, ERBB2, ERBB3, ERBB4, ERBIN, ERCC2, ERCC3, ERCC6, EREG, ERH, ESR1, ETV1, EXOC4, EXOSC8, EZR, F2, FADD, FANCI, FBXW7, FER, FGA, FGF1, FGF8, FGF9, FHL2, FKBP2, FLT1, FLT4, FNBP1, FRK, FXYD6, FYN, GAB1, GADD45A, GADD45G, GATA4, GCN1, GEMIN4, GET4, GMFB, GNA12, GNA13, GNG4, GNL3, GPC1, GPS2, GPSM2, GRB10, GRB14, GRB2, GRB7, GSK3B, GSTM4, GTF2B, GTF2F1, GTF2H1, GTF2I, GTF3C1, GTF3C3, HBEGF, HBP1, HBZ, HDAC1, HDAC11, HDAC2, HDAC3, HDAC4, HEATR1, HERC5, HGS, HIF1A, HIPK1, HIPK2, HIPK3, HMGB1, HNF4A, HNRNPC, HNRNPL, HRAS, HSP90AA1, HSP90B1, HSPA4, HSPA8, HSPA9, HSPB1, HTT, IER3, IFI16, IGF1R, IGFBP5, IGFBP7, IKZF3, IL6ST, ING1, ING4, ING5, INPPL1, INSR, IQGAP1, ITGA2, ITGAE, ITGB3, JAK1, JAK2, JUN, JUP, KAT2A, KAT2B, KAT5, KAT7, KDR, KLHL12, KMT5A, KPNB1, KRT8, KSR2, LAMA4, LAMTOR3, LCK, LCN2, LGALS1, LIN9, LMNA, LRP1, LRPAP1, LRSAM1, LYN, MAD2L1BP, MAD2L2, MAGEB18, MAP1B, MAP1S, MAP2K3, MAP3K1, MAP3K14, MAP3K4, MAP3K5, MAP3K8, MAP4K1, MAPK1, MAPK10, MAPK14, MAPK3, MAPK7, MAPK8, MAPK8IP3, MAPK9, MAPKAPK2, MAX, MCM7, MDC1, MDM2, MDM4, MED1, MED12, MED14, MED17, MET, MGA, MKLN1, MKNK1, MKNK2, MLH1, MMP2, MMP9, MNAT1, MORF4L1, MORF4L2, MPHOSPH6, MRAS, MRFAP1, MSH2, MSH6, MTA1, MTA2, MTBP, MUC1, MYBBP1A, MYBL2, MYC, MYCBP, MYCBP2, MYO1B, MYO7A, MYOD1, NCK1, NCK2, NCOA1, NCOA3, NCOA6, NDN, NDUFS6, NEDD8, NEDD9, NEK2, NELFCD, NEUROD1, NF1, NFIX, NFKB1, NFKBIA, NFYB, NFYC, NMI, NPDC1, NR3C1, NRG1, NRP1, NSMCE3, NUCLEOLIN, NUMB, NUP205, NUP93, OIP5, PA2G4, PAFAH1B3, PAK1, PARP1, PAWR, PAX6, PBK, PCDHA4, PCNA, PDE6D, PDGFB, PDGFRB, PDS5A, PEA15, PEBP1, PEBP4, PELP1, PFDN5, PHB1, PHKA2, PIAS1, PIAS2, PICK1, PIK3C2B, PIK3CA, PIK3CD, PIK3CG, PIK3R1, PIK3R2, PIK3R3, PIM1, PIN1, PKIB, PKP4, PLAGL1, PLCE1, PLCG1, PLD2, PLEKHA8, PLG, PLK3, PLSCR1, PML, POLA1, POLA2, POLE, POLR2A, PPA1, PPARG, PPM1D, PPP1R13L, PPP1R9B, PRDM2, PRKACA, PRKAR1A, PRKCA, PRKCE, PRKCZ, PRKDC, PRKG1, PRKRA, PRMT1, PRPF6, PRPF8, PSEN1, PSMA3, PSMC3, PSMD10, PSMD11, PSME3, PTEN, PTGS2, PTK2, PTK2B, PTK6, PTPN1, PTPN11, PTPN5, PTPN6, PTPN7, PTPRR, PTTG1, PURA, RAB1A, RAB4A, RAB8B, RABGGTB, RACK1, RAD51, RADIL, RAF1, RALGDS, RAP1A, RAP1GAP, RAP1GDS1, RASA1, RASD2, RASGRF1, RASIP1, RASSF2, RASSF5, RB1, RBBP4, RBBP5, RBBP7, RBBP8, RBBP9, RBL1, RBL2, RBX1, RCHY1, RELA, RFC1, RGL2, RGL4, RGS16, RHEB, RIN1, RING1, RIPK1, RNF130, RPA1, RPL11, RPL5, RPL8, RPRM, RPS6KA1, RPS6KA2, RPS6KA3, RPS6KA4, RRAS, RRAS2, RRM2, RRM2B, RUVBL1, RUVBL2, RYBP, S100A4, S100A8, S100B, SAP130, SAT1, SCARB2, SDC1, SERPINB2, SERPINB9, SERTAD1, SET, SETDB1, SFN, SGSM2, SH2B1, SH2D3A, SH3BGRL, SH3KBP1, SHC1, SHC3, SHOC2, SKP2, SLC25A6, SMAD2, SMAD3, SMARCA4, SMARCB1, SMARCC1, SMC1A, SMC3, SMG7, SMN1, SNAPC1, SNAPC3, SNCA, SNCG, SNRNP200, SNRPE, SNRPN, SNW1, SNX1, SNX2, SNX4, SNX6, SOCS1, SOCS3, SORBS3, SOS1, SOS2, SP1, SP2, SP3, SP4, SPARC, SPIB, SPRY2, SPRY4, SRC, SREBF2, STAT1, STAT3, STAT5A, STAT5B, STK11, STX5, SULT1E1, SUMO1, SUPT3H, SUV39H1, TADA2A, TADA3, TAF1, TAF10, TAF12, TAF1A, TAF1B, TAF1C, TAF5, TAF5L, TAF6L, TAF9, TBP, TDG, TEAD3, TEP1, TEX11, TFAP2A, TFAP2C, TFDP1, TFDP2, TFE3, TFPI, TGFA, TGFB1, TGM2, TH, THAP8, THBS2, THOC1, THRA, THRB, TIAM1, TIMM44, TIMP1, TIMP2, TIMP3, TIMP4, TJP1, TK1, TMPO, TNFRSF1A, TNIP1, TOB1, TOP1, TOP2A, TOP2B, TOPBP1, TOPORS, TP53, TP53BP1, TP53BP2, TP53INP1, TP53RK, TP73, TPR, TRAP1, TRIP11, TRRAP, TSC2, TSC22D3, TSG101, TTC1, TUBB, TUBG1, UBB, UBC, UBE2A, UBE2I, UBR5, UBTF, USP4, USP7, VAV1, VAV2, VAV3, VCL, VDAC1, VDR, VEGFA, VEZT, VRK1, VTA1, VTN, WAS, WDR33, WNK1, WRN, WT1, WWOX, XIAP, XRCC1, YBX1, YES1, YWHAB, YWHAE, YWHAG, YWHAH, YWHAQ, YWHAZ, YY1, ZBTB17, ZCCHC10, ZMIZ1, ZNF148, ZNF24

Column: 13062_2015_58_MOESM2_ESM.xlsx-ColorectalAdjacency_List-Gene_symmbol_for_Protein_A
Genes (60): AKT1, AKT2, AKT3, APC, APC2, APPL1, ARAF, AXIN1, AXIN2, BAD, BAX, BCL2, BIRC5, BRAF, CASP3, CASP9, CCND1, CTNNB1, CYCS, DCC, FOS, GSK3B, JUN, KRAS, LEF1, MAP2K1, MAPK1, MAPK10, MAPK3, MAPK8, MAPK9, MLH1, MSH2, MSH3, MSH6, MYC, PIK3CA, PIK3CB, PIK3CD, PIK3CG, PIK3R1, PIK3R2, PIK3R3, PIK3R5, RAC1, RAC2, RAC3, RAF1, RALGDS, RHOA, SMAD2, SMAD3, SMAD4, TCF7L2, TGFB1, TGFB2, TGFB3, TGFBR1, TGFBR2, TP53

Column: 13062_2015_58_MOESM2_ESM.xlsx-ColorectalAdjacency_List-Gene_symmbol_for_Protein_A_1
Genes (962): ABL1, ACLY, ACP1, ACP5, ACTA1, ACTB, ACTL6A, ACVR1B, ACVRL1, ADAM12, ADAM17, ADAP1, AGAP2, AJAP1, AKAP11, AKAP13, AKAP8, AKT1, AKTIP, ALX4, ALYREF, ANAPC1, ANAPC10, ANAPC11, ANAPC4, ANAPC5, ANAPC7, ANKRD2, ANKRD6, ANP32A, ANTKMT, ANXA3, AP2B1, APAF1, APC, APC2, APEX1, APPL1, APPL2, APTX, AR, ARAF, ARFIP2, ARHGAP1, ARHGAP15, ARHGAP17, ARHGAP27, ARHGAP29, ARHGAP32, ARHGAP44, ARHGAP5, ARHGDIA, ARHGDIB, ARHGDIG, ARHGEF1, ARHGEF11, ARHGEF12, ARHGEF18, ARHGEF2, ARHGEF25, ARHGEF3, ARHGEF4, ARIH2, ARL3, ARRB1, ARRB2, ASCC2, ASS1, ATF2, ATF3, ATF4, ATM, ATP1A1, ATR, AURKA, AURKB, AVEN, AXL, BABAM2, BAD, BAG1, BAIAP2, BAK1, BARD1, BAX, BBC3, BCAP31, BCAR1, BCL2, BCL2A1, BCL2L1, BCL2L10, BCL2L11, BCL2L2, BCL3, BCL6, BCR, BECN1, BGN, BID, BIK, BIRC2, BIRC3, BIRC5, BIRC7, BLK, BLM, BMF, BMPR2, BMX, BNIP1, BNIP2, BNIP3, BNIP3L, BNIPL, BOC, BRAF, BRCA1, BRCA2, BRCC3, BRF1, BTBD2, BTRC, BUB1, BUB1B, BUB3, C1QBP, CA9, CABLES1, CABLES2, CACYBP, CAMK2G, CAPN2, CARM1, CASP10, CASP2, CASP3, CASP4, CASP6, CASP7, CASP8, CASP9, CAV1, CBL, CBLB, CBY1, CCAR2, CCDC106, CCL18, CCNA2, CCNB1, CCNB2, CCNDBP1, CCNE1, CCNG1, CCNH, CCNT1, CCT3, CCT5, CD28, CD3E, CD44, CD7, CDC14A, CDC14B, CDC16, CDC23, CDC25A, CDC26, CDC27, CDC42, CDC42BPG, CDC42SE1, CDC42SE2, CDC6, CDCA8, CDH1, CDH11, CDH17, CDH2, CDH3, CDH5, CDH7, CDH8, CDH9, CDK2, CDK4, CDK5R1, CDK6, CDK7, CDK9, CDKN1A, CDKN1B, CDKN1C, CDKN2A, CDKN2C, CDON, CEBPA, CEBPB, CEBPZ, CEP126, CEP44, CFLAR, CHD3, CHD8, CHEK1, CHEK2, CHN2, CHUK, CIB1, CIT, CITED1, CLIP1, CLU, CNKSR1, CNKSR2, CNTNAP1, COL2A1, COP1, COPS3, COPS5, COX17, COX4I2, CREB1, CREB5, CREBBP, CRK, CRKL, CRMP1, CSF1, CSF1R, CSF2RA, CSNK1A1, CSNK1E, CSNK2A1, CSNK2A2, CSNK2B, CTNNA1, CTNNA3, CTNNB1, CTNNBIP1, CTNND1, CUL1, CYB5A, CYC1, DAB2, DBNL, DCN, DCP1A, DDIT3, DDX20, DDX21, DDX24, DEF6, DGKQ, DGKZ, DHX36, DHX9, DIABLO, DIAPH1, DLG3, DLG5, DLGAP1, DLX1, DMPK, DNM1L, DNMT3A, DOCK1, DOCK2, DOCK8, DOK1, DRAP1, DSC3, DUSP1, DUSP10, DUSP16, DUSP19, DUSP22, DUSP3, DUSP4, DUSP5, DUSP6, DVL1, DVL2, DVL3, DYRK1B, E2F4, E4F1, EEF1A1, EEF2, EFEMP1, EFEMP2, EFTUD2, EGF, EGFR, EGR1, EID2, EIF2AK2, EIF2S2, EIF3I, ELK1, ELL, ELP1, ENG, EP300, EP400, EPB42, EPHA2, EPHA3, EPHA8, EPHB2, EPOR, ERAS, ERBB2, ERBB3, ERBB4, ERBIN, ERCC2, ERCC3, ERCC6, ERG, ERH, ESR1, ETS1, ETS2, ETV1, EWSR1, EXO1, EXOC4, EZR, FADD, FANCA, FANCI, FAS, FASLG, FBXW7, FCGR2A, FCN1, FER, FES, FGFR2, FHL2, FHOD1, FKBP1A, FKBP8, FMNL1, FMOD, FNTA, FOS, FOSL1, FOSL2, FOXH1, FOXO1, FOXO3, FOXO4, FRMD6, FXYD6, FYN, GAB1, GAB2, GAK, GATA2, GATA4, GCN1, GEMIN4, GHR, GMFB, GNAQ, GNG4, GNL3, GORASP1, GPS2, GRB10, GRB2, GSK3B, GSKIP, GSN, GSTK1, GSTM4, GSTP1, GTF2B, GTF2F1, GTF2F2, GTF2H1, GTF2I, GTF3C1, GTF3C3, HCLS1, HCST, HDAC1, HDAC3, HDAC4, HEATR1, HERC5, HIF1A, HIPK1, HIPK2, HIPK3, HMGA1, HMGB1, HNF1A, HNF4A, HNRNPC, HNRNPM, HOXA9, HOXC8, HRAS, HRK, HSP90AA1, HSP90AB1, HSPA1A, HSPA4, HSPA8, HSPA9, HSPB1, HSPD1, HSPE1, HTT, ICMT, IER3, IFI16, IFNAR1, IGF1R, IGF2BP1, IKBKB, IL1R1, IL1RAP, ILK, IMPDH2, INCENP, ING1, ING4, ING5, INSR, IQGAP1, IQGAP2, IRAK1, IRS1, IRS2, IRS4, ITM2B, ITPR1, JAK1, JAK2, JDP2, JUN, JUNB, JUND, JUP, KALRN, KAT2A, KAT2B, KAT5, KAT7, KCNA2, KHDRBS1, KIFAP3, KIT, KLHL12, KPNB1, KRAS, KRT10, KRT8, KSR2, KTN1, LAMA4, LAMTOR3, LCK, LCP2, LEF1, LGALS9, LRP5, LRPAP1, LTBP1, LYN, MAD2L1, MAD2L1BP, MAGEB18, MAGI1, MAP2K2, MAP2K3, MAP2K4, MAP2K7, MAP3K1, MAP3K10, MAP3K11, MAP3K2, MAP3K20, MAP3K4, MAP3K5, MAP3K7, MAP3K8, MAPK1, MAPK14, MAPK3, MAPK7, MAPK8, MAPK8IP1, MAPK8IP2, MAPK8IP3, MAPKAP1, MAPKAPK2, MAPRE1, MAPRE2, MAX, MAZ, MBD4, MCF2, MCF2L, MCL1, MCM7, MDC1, MDM2, MDM4, MED1, MED12, MED14, MED17, MEF2A, MEF2C, MEN1, MET, MITF, MKLN1, MKNK1, MKNK2, MLH1, MLH3, MMP2, MMP9, MNAT1, MOAP1, MPHOSPH6, MPRIP, MRAS, MRE11, MSH3, MSH4, MSH6, MSN, MTA1, MTA2, MTCP1, MUC1, MYBBP1A, MYC, MYCBP, MYCBP2, MYD88, MYO1B, MYO7A, MYOD1, NACA, NAIP, NBN, NCF2, NCK1, NCKAP1, NCOA1, NCOA3, NCOA6, NCOR2, NDN, NDOR1, NDUFS1, NEDD8, NEDD9, NEK2, NELFB, NELFCD, NET1, NEUROD1, NFE2L1, NFKB1, NFKBIA, NFYA, NFYB, NFYC, NHERF1, NHERF2, NIN, NLK, NLRP1, NME1, NMI, NOD1, NOS2, NOTCH1, NOTCH2, NPDC1, NR3C1, NR4A1, NR5A1, NRAS, NRIP1, NTN1, NUCLEOLIN, NUP205, NUP93, OIP5, OPHN1, PAFAH1B3, PAK1, PAK2, PAK3, PAK4, PAK5, PARD3B, PARD6A, PARD6G, PARG, PARP1, PAX2, PBK, PCDHA4, PCNA, PDE6D, PDGFRB, PDPK1, PDS5A, PEA15, PEBP1, PEBP4, PECAM1, PFDN5, PHB1, PHB2, PHKA2, PHOX2A, PIAS1, PIAS2, PIAS3, PIAS4, PIK3CA, PIK3CB, PIK3CD, PIK3CG, PIM2, PIN1, PKN1, PKN2, PLAGL1, PLCG1, PLD1, PLEKHG2, PLK3, PLXNA1, PLXNB1, PMAIP1, PML, PMS1, PMS2, POLA1, POLE, POLR2A, POU1F1, PPA1, PPP1CA, PPP1R13L, PPP2CA, PPP2R2A, PPP2R5A, PPP3CA, PRKACA, PRKAR2A, PRKCE, PRKCI, PRKCQ, PRKCZ, PRKD1, PRKDC, PRKG1, PRKN, PRKRA, PRMT1, PRPF6, PRPF8, PSEN1, PSMD11, PSME3, PTEN, PTGS2, PTK2, PTK2B, PTP4A3, PTPA, PTPN1, PTPN11, PTPN13, PTPN14, PTPN5, PTPN6, PTPN7, PTPRF, PTPRJ, PTPRK, PTPRR, PTPRU, PTPRZ1, PTTG1, PXN, PZP, RAB4A, RAB8B, RABGGTB, RAD50, RAD51, RAD9A, RAF1, RALBP1, RAP1A, RAP1GAP, RAP1GDS1, RAP2A, RAP2B, RASD2, RASGRP3, RASSF2, RASSF5, RB1, RBL1, RBL2, RBM39, RBX1, RCHY1, REL, RELA, RFC1, RHEB, RHPN2, RICTOR, RIT1, RNF111, ROCK1, ROCK2, RPA1, RPF2, RPL11, RPS6KA1, RPS6KA2, RPS6KA3, RPS6KA4, RPS6KA5, RPS6KB1, RRAS, RRAS2, RRM2, RRM2B, RTKN, RTN4, RUNX1, RUNX2, RUNX3, RUVBL1, RUVBL2, RXRA, S100A10, S100A4, S100A8, S100B, SAP130, SAT1, SERPINB8, SERPINB9, SF3B1, SF3B4, SFN, SGK3, SH3BP5, SH3GLB1, SH3KBP1, SH3RF1, SHB, SHC1, SHOC2, SIAH1, SKI, SKIL, SKP1, SLC25A4, SMAD1, SMAD3, SMAD4, SMAD5, SMAD6, SMAD7, SMAD9, SMARCA4, SMARCB1, SMARCC1, SMC1A, SMN1, SMN2, SMURF1, SMURF2, SMYD2, SNCA, SNCG, SNIP1, SNRNP200, SNRNP70, SNRPN, SNW1, SNX6, SOD1, SORBS3, SP1, SPAG9, SPI1, SPIB, SPNS1, SPRY2, SPRY4, SRC, SREBF2, STAT1, STAT3, STAT4, STAT5A, STK11, STK11IP, STRAP, STUB1, STX5, SULT1E1, SUMO1, SUPT3H, SYN1, SYNJ2, TADA2A, TADA3, TAF1, TAF10, TAF12, TAF1A, TAF1B, TAF1C, TAF5, TAF5L, TAF6L, TAF9, TBL1X, TBP, TCF20, TCF4, TCF7L1, TCF7L2, TCL1A, TCL1B, TDG, TEC, TEP1, TERT, TFAP2A, TFAP2C, TFDP1, TFE3, TGFB1, TGFB2, TGFBR1, TGFBR2, TGFBR3, TGFBRAP1, TGIF1, TGIF2, TH, THAP8, THBS1, THEM4, THRA, THRB, TIAM1, TIMM44, TK1, TLE1, TLN1, TMBIM6, TNFRSF10B, TNFRSF1A, TNIP1, TOB1, TOMM20, TOP1, TOP2A, TOP2B, TOPORS, TP53, TP53BP1, TP53BP2, TP53INP1, TP53RK, TP73, TPR, TRAF2, TRAF3, TRIB3, TRIM29, TRIO, TRPC1, TRRAP, TSC1, TSC2, TSC22D3, TSG101, TUBA1B, TUBA4A, TYRO3, UBB, UBC, UBE2A, UBE2I, UBOX5, UBR5, UBTF, UNC119, UPF3A, UQCRC1, USF2, USO1, USP7, USP9X, UTP14A, VASN, VAV1, VAV3, VCL, VDAC1, VDR, VEZT, VRK1, VTN, WAS, WDR33, WDR62, WRN, WT1, WWOX, XBP1, XIAP, XPNPEP1, XPO1, XPO6, XPO7, XRCC1, YBX1, YWHAB, YWHAE, YWHAG, YWHAH, YWHAQ, YWHAZ, YY1, ZBTB17, ZBTB25, ZC3H11A, ZCCHC10, ZEB1, ZFYVE9, ZMIZ1, ZNF148, ZNF24, ZNF423

Column: 13062_2015_58_MOESM2_ESM.xlsx-Endometrial_Adjacency_Lists-Gene_symmbol_for_Protein_A
Genes (49): AKT1, AKT2, AKT3, APC, APC2, ARAF, AXIN1, AXIN2, BAD, BRAF, CASP9, CCND1, CDH1, CTNNA1, CTNNA3, CTNNB1, EGF, EGFR, ELK1, ERBB2, FOXO3, GRB2, GSK3B, HRAS, ILK, KRAS, MAP2K1, MAP3K20, MAPK1, MAPK3, MLH1, MYC, NRAS, PDPK1, PIK3CA, PIK3CB, PIK3CD, PIK3CG, PIK3R1, PIK3R2, PIK3R3, PIK3R5, PTEN, RAF1, RANGAP1, SOS1, SOS2, TCF7L2, TP53

Column: 13062_2015_58_MOESM2_ESM.xlsx-Endometrial_Adjacency_Lists-Gene_symmbol_for_Protein_B
Genes (877): ABI1, ABL1, ACLY, ACP1, ACP6, ACTA1, ACTB, ACTG1, ACTL6A, ACTN1, ADAM12, ADAM15, ADAM17, ADAP1, ADRB2, AFDN, AGAP2, AJAP1, AKAP11, AKAP8, AKT1, AKTIP, ALOX5, ANAPC1, ANAPC10, ANAPC11, ANAPC4, ANAPC5, ANAPC7, ANG, ANKRD2, ANKRD6, ANP32A, ANTKMT, ANXA2, ANXA3, AP2B1, APAF1, APEX1, APPL1, APTX, AR, AREG, ARF4, ARHGAP1, ARHGAP29, ARHGAP32, ARHGEF1, ARHGEF2, ARHGEF4, ARIH2, ARL3, ASCC2, ASS1, ATF2, ATF3, ATM, ATP1A1, ATP5F1C, ATR, AUP1, AURKA, AXIN1, AXIN2, AXL, BABAM2, BAG1, BAK1, BARD1, BCAR1, BCL2, BCL2A1, BCL2L1, BCL2L2, BCR, BIRC2, BIRC3, BIRC5, BIRC7, BLM, BLNK, BOC, BRAF, BRCA1, BRCA2, BRCC3, BRF1, BTBD2, BUB1, BUB1B, BUB3, C1QBP, CA9, CABLES1, CABLES2, CACYBP, CAMLG, CARM1, CASP1, CASP10, CASP9, CAV1, CAV3, CBL, CBLB, CBLC, CBLL1, CBY1, CCAR2, CCDC106, CCL18, CCNA2, CCNDBP1, CCNE1, CCNG1, CCNH, CCNT1, CCT3, CCT5, CD22, CD28, CD3E, CD44, CD7, CD82, CDC14A, CDC14B, CDC16, CDC23, CDC25A, CDC26, CDC27, CDC42, CDC6, CDH1, CDH11, CDH17, CDH2, CDH3, CDH5, CDH7, CDH8, CDH9, CDK2, CDK4, CDK5R1, CDK6, CDK7, CDK9, CDKN1A, CDKN1B, CDKN1C, CDKN2A, CDKN2C, CDON, CEBPA, CEBPB, CEBPZ, CFLAR, CHD3, CHD8, CHEK1, CHGB, CHN2, CHUK, CLYBL, CNKSR1, CNKSR2, COPB2, COPG1, COPS3, COPS5, COPS6, COX17, CREB1, CREBBP, CRK, CRKL, CRMP1, CSE1L, CSF1, CSF1R, CSF2RA, CSF3R, CSK, CSNK1A1, CSNK1E, CSNK2A1, CSNK2A2, CSNK2B, CTNNA1, CTNNB1, CTNNBIP1, CTNND1, DAB2, DAG1, DCC, DCN, DCTN1, DDX20, DDX24, DDX3X, DGKZ, DHX36, DLG1, DLG3, DLG4, DLG5, DLGAP1, DNAAF5, DNM1, DNM1L, DNMT3A, DOCK1, DOK1, DOK2, DRAP1, DRD3, DRD4, DSC3, DTX1, DUSP1, DUSP16, DUSP22, DUSP3, DUSP4, DUSP5, DUSP6, DVL1, DVL2, DVL3, DYRK1B, E4F1, EEF1A1, EEF2, EFEMP1, EFEMP2, EFTUD2, EGF, EGFR, EGR1, EIF2AK2, EIF2S2, ELK1, ELL, EP300, EP400, EPB42, EPHA2, EPHA3, EPHA8, EPHB1, EPOR, EPPK1, EPS15, EPS8, EPS8L1, EPS8L2, ERAS, ERBB2, ERBB3, ERBB4, ERBIN, ERCC2, ERCC3, ERCC6, EREG, ERH, ESR1, ETV1, ETV6, EWSR1, EXO1, EXOC4, EZR, FANCA, FANCI, FASLG, FBXW7, FCGR2A, FER, FES, FGFR2, FGFR3, FHL2, FLT3, FLT4, FNBP1, FRMD6, FRS2, FXYD6, FYN, GAB1, GAB2, GAB3, GAK, GATA4, GCN1, GEMIN4, GHR, GMFB, GNA12, GNA13, GNAQ, GNG4, GNL3, GPS2, GPSM2, GRAP, GRAP2, GRB10, GRB14, GRB7, GSK3B, GSKIP, GSN, GSTM4, GTF2B, GTF2F1, GTF2H1, GTF2I, GTF3C3, HBA1, HBEGF, HCST, HDAC1, HDAC2, HDAC3, HDAC4, HEATR1, HERC5, HGS, HIF1A, HIPK1, HIPK2, HIPK3, HMGB1, HNF4A, HNRNPC, HRAS, HSP90AA1, HSP90AB1, HSP90B1, HSPA4, HSPA8, HSPA9, HSPB1, HTT, IER3, IFI16, IFNAR1, IGF1R, IGF2BP1, IKBKB, IKZF3, IL1R1, IL2RB, IL6ST, ILKAP, IMPDH2, ING1, ING4, ING5, INPP5D, INPPL1, INSR, IQGAP1, IRAK1, IRS1, IRS2, IRS4, ITGA2B, ITGA5, ITGAE, ITGAV, ITGB1, ITGB3, ITK, ITSN1, JAK1, JAK2, JUN, JUP, KAT2A, KAT2B, KAT5, KAT7, KDR, KHDRBS1, KIFAP3, KIT, KLHL12, KPNB1, KRAS, KRT10, KRT17, KRT18, KRT7, KRT8, KSR2, LAMA4, LAMTOR3, LAT, LAT2, LAX1, LCK, LCP2, LEF1, LGALS1, LGALS9, LIMS1, LIMS2, LRATD2, LRP5, LRPAP1, LRSAM1, LY6G6F, LYN, MAD2L1, MAD2L1BP, MAD2L2, MAGEB18, MAGI1, MAGI3, MAP2, MAP2K2, MAP2K3, MAP2K4, MAP2K7, MAP3K1, MAP3K11, MAP3K14, MAP3K4, MAP3K5, MAP3K8, MAP4K1, MAPK1, MAPK10, MAPK14, MAPK3, MAPK7, MAPK8, MAPK8IP1, MAPK8IP3, MAPK9, MAPKAP1, MAPKAPK2, MAPRE1, MAPRE2, MAX, MBD4, MCL1, MCM7, MDC1, MDM2, MDM4, MED1, MED12, MED14, MED17, MED28, MET, MKLN1, MKNK1, MKNK2, MLH1, MLH3, MMS19, MNAT1, MPHOSPH6, MRAS, MRE11, MSH2, MSH4, MSH6, MST1R, MTA1, MTA2, MTCP1, MUC1, MVP, MYBBP1A, MYCBP, MYCBP2, MYO1B, MYO1D, MYO7A, NAIP, NBN, NCK1, NCK2, NCKIPSD, NCOA1, NCOA3, NDN, NEDD8, NEDD9, NEK2, NELFCD, NEU3, NEUROD1, NF1, NFKB1, NFKBIA, NFYB, NFYC, NHERF1, NHERF2, NIN, NLK, NLRP1, NMI, NOC2L, NOD1, NOTCH1, NOTCH2, NPDC1, NR3C1, NR4A1, NR5A1, NRG1, NTRK1, NUCLEOLIN, NUP205, NUP93, OCRL, OIP5, OTUD4, PAFAH1B3, PAG1, PAK1, PARP1, PARVA, PARVB, PBK, PCDHA4, PCNA, PDE6D, PDE6G, PDGFRB, PDS5A, PEA15, PEBP1, PEBP4, PECAM1, PFDN5, PHB1, PHB2, PHKA2, PIAS1, PIAS2, PICK1, PIK3C2B, PIK3CA, PIK3CG, PIK3R1, PIK3R2, PIM2, PIN1, PKN1, PKN2, PKP4, PLAGL1, PLCE1, PLCG1, PLD2, PLEC, PLK3, PLSCR1, PLXNA1, PLXNB1, PML, PMS1, PMS2, POLA1, POLE, POLR2A, PPA1, PPP1CA, PPP1R13L, PPP2R5A, PRKACA, PRKAR1A, PRKAR2A, PRKCA, PRKCB, PRKCD, PRKCE, PRKCI, PRKCQ, PRKCZ, PRKDC, PRKG1, PRKRA, PRMT1, PRPF6, PRPF8, PRPSAP1, PRRC2A, PRSS23, PSEN1, PSMD11, PSME3, PTGS2, PTK2, PTK2B, PTK6, PTPN1, PTPN11, PTPN12, PTPN13, PTPN14, PTPN22, PTPN5, PTPN6, PTPN7, PTPRA, PTPRE, PTPRF, PTPRJ, PTPRK, PTPRR, PTPRU, PTPRZ1, PTTG1, PUF60, PXN, RAB4A, RAB8B, RABGGTB, RACGAP1, RAD50, RAD51, RAF1, RALGDS, RALGPS1, RAN, RAP1A, RAP1GAP, RAP1GDS1, RAPGEF1, RASA1, RASD2, RASGRF1, RASGRP3, RASIP1, RASSF1, RASSF2, RASSF5, RB1, RBL1, RBL2, RBX1, RCHY1, RELA, REPS2, RET, RFC1, RGL2, RGL4, RGS16, RHEB, RICTOR, RIN1, RIPK1, RIT2, RPA1, RPF2, RPL11, RPS6KA1, RPS6KA2, RPS6KA3, RPS6KA4, RPS6KA5, RPS6KB1, RRAS, RRAS2, RRM2, RRM2B, RSU1, RUVBL1, RUVBL2, RXRA, S100A10, S100A4, S100A8, S100A9, S100B, SAP130, SAT1, SELL, SERPINB9, SF3B1, SFN, SGK1, SGK3, SGSM2, SH2B1, SH2B3, SH2D3A, SH3BGRL, SH3BP2, SH3KBP1, SH3RF1, SHB, SHC1, SHC3, SHKBP1, SHOC2, SIAH1, SKAP1, SKP1, SMAD2, SMAD3, SMAD4, SMAD7, SMARCA4, SMARCB1, SMARCC1, SMN1, SMN2, SMYD2, SNCA, SNCG, SNRNP200, SNRNP70, SNRPE, SNRPN, SNTA1, SNX1, SNX2, SNX4, SNX6, SOCS1, SOCS3, SORBS3, SOS1, SOS2, SP1, SPIB, SPRY2, SPRY4, SRC, SREBF2, SRF, STAT1, STAT3, STAT5A, STAT5B, STK11, STK16, STRAP, STUB1, STX5, SULT1E1, SUMO1, SUPT3H, SYK, SYN1, SYNCRIP, SYP, TADA2A, TADA3, TAF1, TAF10, TAF12, TAF1A, TAF1B, TAF1C, TAF5, TAF5L, TAF6L, TAF9, TBL1X, TBP, TCF4, TCF7L1, TCL1A, TCL1B, TDG, TEC, TEP1, TERT, TFAP2A, TFAP2B, TFAP2C, TFDP1, TGFA, TGFBR1, TGFBR2, TH, THAP8, THEM4, THRA, THRB, TIAM1, TIMM44, TJP1, TJP2, TK1, TLE1, TLN1, TNFRSF1A, TNIP1, TNK2, TOB1, TOM1L1, TOP1, TOP2A, TOP2B, TOPORS, TP53, TP53BP1, TP53BP2, TP53INP1, TP53RK, TP73, TPR, TRIB3, TRIM29, TRRAP, TSC1, TSC2, TSC22D3, TSG101, TTC1, TUBA1B, TUBA4A, TYRO3, UBB, UBC, UBE2A, UBE2I, UBE2L3, UBOX5, UBR5, UPF3A, USP6NL, USP7, USP8, USP9X, UTP14A, VAV1, VAV2, VAV3, VCL, VDAC1, VEZT, VRK1, VTN, WAS, WASL, WDR33, WRN, WT1, WWOX, XIAP, XPO1, XPO6, XRCC1, YBX1, YES1, YWHAB, YWHAE, YWHAG, YWHAH, YWHAQ, YWHAZ, YY1, ZBTB17, ZC3H11A, ZCCHC10, ZMIZ1, ZNF148, ZNF24, ZNF33A, ZNF567
